Paper: PMC3591657
Source: Rummagene, which extracts columns of genes from supplementary tables. Genes are given as human symbols even where the study used another organism, and not in the table's order.

Column: supp_M112.024547_mcp.M112.024547-4.xlsx-Supplementary_Table_S3-Unnamed_2
Caption: Supplemental Figures
Genes (109): ATP2A1 HLA-B MAD2L2 PLK1 YRDC PHRF1 MLF2 PSAP NDN MFGE8 CDKN1A SLC27A4 COL4A2 CSNK1D UBE2C BNIP3L FSTL1 JUNB RBIS TRO FTL RBM38 ALG9 UBE2S LGALS3BP ABL1 RTL8C COL12A1 RBM7 PAIP2 INCENP FADS2 WASL SPIN4 ZFP36L1 MRFAP1 USP22 NDE1 USP11 TRIR MORF4L2 RNF181 TMBIM6 PDCD4 CHURC1 ADAM10 LAMB3 HELLS MORF4L1 KRT9 TCF25 KRT2 IFT172 AGRN KMT2A ARMCX2 RND3 MAFG GOLM1 NUSAP1 HARS2 RTF2 UBE2T KRT10 EXT2 DNAJB5 SDC4 PRSS1 ADAM17 GPC1 ORC6 CCNH CRIPT HBA1 SZRD1 UBL5 SOX9 KDM3A AMFR BUD23 CST3 TNNC1 PRAME KRT77 TPX2 COL1A1 FN1 MAFK SCD SPARC APP YPEL5 APOB CHCHD2 HMOX1 MUC16 TRAPPC4 RUNX3 KRT1 PRR11 HJURP HLA-C PCLAF API5 PRIM2 CLU GTSF1 THBS1 CHMP4A
